Paper: PMC10033906
Gene lists read by software from the paper's tables and supplementary files (Rummagene). Names were converted to human gene symbols, whatever the organism studied; row order is not kept.

Column: 41467_2023_37266_MOESM15_ESM.xlsx-supplemental_file_13-cancer_gene
Caption: Supplementary Data File 13
Genes (519): A1CF ABI1 ABL1 ABL2 ACKR3 ACSL3 ACSL6 ACVR1 AFDN AFF1 AFF3 AFF4 AKAP9 AKT1 AKT2 AKT3 ALDH2 APC APOBEC3B AR ARAF ARHGAP26 ARHGAP5 ARHGEF10 ARHGEF10L ARHGEF12 ARID1A ARID1B ARID2 ARNT ASPSCR1 ASXL1 ASXL2 ATIC ATM ATP1A1 ATR ATRX AXIN1 AXIN2 B2M BAP1 BARD1 BAX BAZ1A BCL11A BCL11B BCL2L12 BCL6 BCL9L BCLAF1 BCOR BCR BIRC3 BIRC6 BLM BMPR1A BRAF BRCA1 BRD3 BRD4 BRIP1 BTG1 BTK CALR CAMTA1 CANT1 CARD11 CARS1 CASP8 CASP9 CBFB CBLB CBLC CCDC6 CCNB1IP1 CCNC CCND1 CCND2 CCND3 CCNE1 CD74 CD79B CDC73 CDH1 CDH10 CDH11 CDH17 CDK12 CDK4 CDKN1A CDKN1B CDKN2A CEP43 CHD2 CHD4 CHEK2 CHIC2 CHST11 CIITA CLIP1 CLTC CLTCL1 CNBD1 CNOT3 CNTNAP2 CNTRL COL1A1 COL3A1 COX6C CREB1 CREB3L1 CREBBP CRTC1 CRTC3 CSF1R CSMD3 CTCF CTNNA2 CTNNB1 CTNND1 CTNND2 CUL3 CUX1 CYLD CYP2C8 DAXX DCC DCTN1 DDB2 DDIT3 DDX10 DDX3X DDX5 DDX6 DEK DGCR8 DICER1 DNAJB1 DNM2 DNMT3A DROSHA EBF1 EED EGFR EIF1AX EIF3E EIF4A2 ELF3 ELF4 ELK4 ELN EML4 EP300 EPAS1 EPS15 ERBB2 ERBB3 ERBB4 ERC1 ERCC2 ERCC3 ERCC5 ERG ESR1 ETNK1 ETV1 ETV4 ETV5 ETV6 EWSR1 EXT1 EXT2 EZH2 FANCA FANCC FANCD2 FANCG FAS FAT1 FAT4 FBLN2 FBXO11 FBXW7 FCGR2B FEN1 FGFR1 FGFR2 FGFR3 FGFR4 FH FHIT FIP1L1 FKBP9 FLCN FLI1 FLNA FNBP1 FOXO1 FOXO3 FOXP1 FUBP1 FUS GAS7 GATA3 GLI1 GMPS GNA11 GNAQ GNAS GOLGA5 GOPC GPC3 GPC5 GPHN H3-3A H3-3B HERPUD1 HIF1A HIP1 HLA-A HLF HMGA1 HMGA2 HNF1A HNRNPA2B1 HOXA9 HOXD11 HSP90AA1 HSP90AB1 IDH1 IDH2 IGF2BP2 IKBKB IKZF1 IL6ST IRF4 ITGAV ITK JAK1 JAK2 JAK3 KAT6B KAT7 KDM5A KDM5C KDM6A KDR KDSR KEAP1 KIAA1549 KIF5B KLF4 KLF6 KMT2A KMT2C KMT2D KNL1 KNSTRN KRAS KTN1 LARP4B LASP1 LCK LEF1 LEPROTL1 LMNA LPP LRIG3 LRP1B LSM14A LZTR1 MACC1 MALT1 MAML2 MAP2K1 MAP2K2 MAP2K4 MAP3K1 MAP3K13 MAPK1 MAX MDM2 MDM4 MECOM MED12 MET MGMT MLF1 MLH1 MLLT1 MLLT10 MLLT3 MLLT6 MRTFA MSH2 MSH6 MSI2 MSN MTCP1 MTOR MUC1 MUC16 MUC4 MUTYH MYC MYCL MYD88 MYH11 MYH9 N4BP2 NACA NBEA NBN NCOA1 NCOA2 NCOA4 NCOR1 NCOR2 NDRG1 NF1 NF2 NFE2L2 NFIB NFKB2 NKX2-1 NONO NOTCH1 NOTCH2 NPM1 NRG1 NSD1 NSD2 NSD3 NT5C2 NTHL1 NUMA1 NUP214 NUP98 NUTM2B P2RY8 PABPC1 PAFAH1B2 PATZ1 PAX7 PAX8 PBRM1 PBX1 PCM1 PDE4DIP PDGFRA PER1 PHF6 PICALM PIERCE2 PIK3CB PIK3R1 PIM1 PLCG1 PML PMS1 PMS2 POLD1 POLE POLG POLQ POT1 POU2AF1 POU5F1 PPARG PPFIBP1 PPP2R1A PPP6C PRCC PRDM1 PRDM2 PRKACA PRKAR1A PRKCB PRPF40B PRRX1 PSIP1 PTCH1 PTEN PTPN11 PTPN13 PTPN6 PTPRB PTPRC PTPRD PTPRK PTPRT PWWP2A QKI RABEP1 RAC1 RAD17 RAD21 RAD51B RAF1 RALGDS RANBP2 RAP1GDS1 RARA RB1 RBM10 RECQL4 REL RET RFWD3 RGPD3 RGS7 RHOA RMI2 RNF213 RNF43 ROBO2 ROS1 RPL10 RPL22 RPL5 RPN1 RSPO2 RUNX1 SDC4 SDHA SDHAF2 SDHB SDHC SDHD SETBP1 SETD2 SETDB1 SF3B1 SFPQ SFRP4 SGK1 SH2B3 SHTN1 SIRPA SKI SMAD3 SMAD4 SMARCA4 SMARCB1 SMARCE1 SMC1A SMO SND1 SNX29 SOCS1 SPECC1 SPEN SPOP SRC SRSF2 SS18 STAG1 STAG2 STAT3 STAT5B STAT6 STK11 STRN SUFU SUZ12 SYK TAF15 TBL1XR1 TCEA1 TCF12 TCF3 TCF7L2 TCL1A TERT TET2 TFE3 TFEB TFG TFPT TFRC THRAP3 TMPRSS2 TNC TNFRSF14 TOP1 TP53 TP63 TPM3 TPM4 TPR TRAF7 TRIM24 TRIM27 TRIM33 TRIP11 TRRAP TSC2 TSHR UBR5 USP8 VHL VTI1A WNK2 WRN WWTR1 XPA XPC XPO1 YWHAE ZBTB16 ZEB1 ZFHX3 ZMYM2 ZMYM3 ZNF331 ZNF384 ZNRF3 ZRSR2

Column: 41467_2023_37266_MOESM15_ESM.xlsx-supplemental_file_13-Translocation_Partner
Caption: Supplementary Data File 13
Genes (70): ALK BCL6 BIRC3 BRAF CAMTA1 CBFB CD74 CIITA CLDN7 CRLF2 DNAJB1 EIF3E ERG ETV1 ETV4 ETV6 EWSR1 FGFR1 FIP1L1 FOXO1 FUS HMGA2 HOXA9 IGH IGK IGL JAZF1 KMT2A MALT1 MAML2 MAST2 MECOM MYB MYC MYH11 NAB2 NPM1 NR4A3 NTRK1 NUP214 NUP98 NUTM1 PAX3 PAX5 PAX8 PDGFRA PDGFRB PLAG1 PPARG PRKACA RARA RBM15 RET ROS1 RSPO3 RUNX1 SLC45A3 SYK TBL1XR1 TCF3 TCF7L2 TFE3 TFEB TLX3 TRA TRB USP6 VTI1A WWTR1 YWHAE

Column: 41467_2023_37266_MOESM16_ESM.xlsx-supplemental_file_14-cancer_gene
Caption: Supplementary Data File 14
Genes (243): ABL2 AFDN AFF4 AKT1 AKT2 APC AR ARHGEF10 ARHGEF12 ARID1A ARID2 ASPSCR1 ASXL1 ATM ATP1A1 ATR ATRX AXIN1 B2M BAP1 BCL11A BCL6 BCLAF1 BCR BIRC6 BLM BMPR1A BRAF BUB1B CAMTA1 CARS1 CBLB CCNC CDH1 CDH11 CDKN1B CDKN2A CHD2 CHD4 CHEK2 CIITA CLIP1 CNBP CNTRL COL3A1 CREB3L1 CREBBP CRNKL1 CRTC3 CSF1R CTNNA2 CTNNB1 CTNND1 CUL3 CUX1 DCTN1 DDB2 DDIT3 DDR2 DDX3X DICER1 DROSHA EGFR EIF1AX EIF3E ELF3 ELF4 ELN EML4 EP300 EPAS1 EPHA3 EPS15 ERBB2 ERBB3 ERCC5 ERG ETV1 EZH2 EZR FAM135B FANCA FANCC FANCD2 FAS FAT1 FBLN2 FBXW7 FCGR2B FES FGFR3 FGFR4 FHIT FIP1L1 FLCN FLNA FLT3 FLT4 FOXO4 FOXP1 FUBP1 FUS GAS7 GNAS GOPC HIP1 HLA-A HMGA2 IKBKB IL6ST JAK2 KDM5C KDM6A KDR KDSR KEAP1 KIF5B KIT KLF6 KMT2A KMT2C KMT2D KNL1 KTN1 LASP1 LCK LEF1 LEPROTL1 LRIG3 LYL1 LZTR1 MAP2K4 MAX MECOM MED12 MET MLH1 MSH2 MTCP1 MUTYH MYH11 MYH9 MYO5A NAB2 NACA NCKIPSD NCOA1 NF1 NF2 NFATC2 NFKBIE NIN NOTCH1 NOTCH2 NPM1 NR4A3 NRAS NSD1 NSD2 NT5C2 NUP98 NUTM2B NUTM2D PABPC1 PBRM1 PDE4DIP PDGFB PDGFRA PDGFRB PHF6 PIK3CB PML POLD1 POLE POLQ POT1 PPARG PPP2R1A PPP6C PRPF40B PSIP1 PTCH1 PTEN PTPN13 PTPN6 PTPRB PTPRC PTPRK RABEP1 RAC1 RAP1GDS1 RB1 RBM10 RGPD3 RGS7 RNF213 RNF43 RPL10 RPL5 RUNX1 SBDS SDHAF2 SETD2 SF3B1 SGK1 SIRPA SLC34A2 SMARCA4 SMARCD1 SND1 SNX29 SPOP SRSF2 SS18L1 STAG1 STAG2 STAT5B STK11 SUFU SYK TBL1XR1 TCEA1 TEC TENT5C TFE3 TNC TP53 TPM3 TPR TRAF7 TRIM24 TRIM27 TRIM33 TSC1 UBR5 USP6 WAS WNK2 WRN WT1 XPO1 ZEB1 ZMYM3

Column: 41467_2023_37266_MOESM16_ESM.xlsx-supplemental_file_14-Translocation_Partner
Caption: Supplementary Data File 14
Genes (40): ALK BCL6 BRAF CBFB CIITA CLDN7 COL1A1 ERG ETV6 EWSR1 FGFR1 FIP1L1 FUS HMGA2 IGH IGK KMT2A MAML2 MAST2 NTRK1 NUP98 PAX3 PAX5 PAX8 PDGFRA PDGFRB PLAG1 RARA RET ROS1 RSPO3 SSX1 STAT6 TFE3 TFEB TRA TRB USP6 WWTR1 YWHAE

Column: 41467_2023_37266_MOESM6_ESM.xlsx-supplemental_file_4-genes
Caption: Supplementary Data File 4
Genes (297): AASS ADGRB3 ADGRF5 ADGRV1 AFG1L AGAP1 AGO1 AGO4 AIF1L ARHGAP25 ARHGAP4 ARHGEF10 ARHGEF25 ARMC8 ARRB2 ATF2 ATP10A ATP11A ATP2A2 BBX BICC1 BLNK BRD9 BTBD7 BTF3L4 CA8 CAD CADPS2 CARM1 CCDC117 CCDC125 CCNC CCNYL1 CD96 CEACAM3 CENPO CEP250 CHD2 CHD8 CHEK2 CHIA CKMT2 CLIP1 CNTNAP3B COG5 COL12A1 CPD CREBBP CRHR1 CROT CRTAP CSF1R CSK CSMD2 CWC27 DAB2IP DCAF11 DCLK2 DDB1 DDX31 DELE1 DENND3 DHRS7 DHX29 DHX35 DIMT1 DISP1 DLG3 DNAH3 DNAI4 DNASE1 DNM1L DNPEP DPYSL2 DST DYNC2H1 DZANK1 ECI2 EFCAB6 EFR3B EGFL7 EHD1 EIF4E2 EPB41L1 ETF1 FAHD2A FAM135B FAM20C FARP2 FASTKD3 FAU FBXL13 FBXL5 FBXO38 FCRL1 FLII FLT3 FNBP1L FOS FRMD4B GALNT11 GALNT15 GARRE1 GAS7 GNAS GOLGA3 GPATCH2 GPN1 GPR107 GRIP1 GTF3C3 HACD4 HMBS HSD17B4 IDS IK INTS3 IQSEC2 ITFG1 KAT8 KCNQ1 KDM2B KDM6A KLRG1 KMO KNG1 LDHB LRRC37B LST1 LTBP4 LTF MAN2A2 MAP2K3 MAP7D3 MCOLN2 MDH1B MEF2A MEIS1 MIDN MIER1 MMACHC MRPL19 MRPL27 MRPL47 MRPL9 MS4A8 MST1R MTHFD1L MTUS1 MUS81 MYO7B MYO9B N4BP2L2 NAT10 NBPF1 NCAPD3 NCAPH2 NCOA3 NDUFB2 NET1 NFKBIA NFYB NHLRC3 NOL7 NPL NR0B1 NSUN2 NUP205 NUTM2G OBI1 PARP4 PDE1B PER3 PFKP PHACTR1 PHACTR2 PHACTR4 PHF3 PHKB PIAS4 PLA2G6 PLEKHD1 PLOD1 PLSCR1 PML PNN PPARG PPOX PRMT9 PRPF3 PRRC2B PSEN1 PSMC1 PSMC2 PTGR1 PTOV1 PTPRJ PTPRM QSER1 RAB6A RAB6B RAD54L RAPGEF2 RDH13 REM2 RFC4 RGS7 RMDN2 RNF31 ROCK1 RPS6KA4 RPS6KA6 RPTOR RTCA SCN8A SCUBE1 SDCCAG8 SEC16A SENP1 SHROOM4 SLC12A1 SLC22A23 SLC25A42 SLC35B1 SLC38A6 SLC8B1 SLF2 SLTM SMC3 SMG7 SNAI1 SNX9 SORCS1 SOX6 SPAG1 SRSF2 ST7L STK26 STK32C STK40 STOML2 STT3A SUSD1 TACC1 TAGAP TARS3 TBC1D1 TBC1D4 TCEA1 TCEA2 TCF25 TCF4 TENM1 TFAP2A TIGIT TIMMDC1 TINF2 TJAP1 TJP2 TLK2 TMEM63B TMEM67 TNFRSF10A TNIK TOP3B TP53 TPCN1 TPCN2 TRHDE TRIM24 TRIM55 TRIO TRMU TTC17 TUBGCP5 TUT4 UBL7 UNC13B USP35 VAMP7 VIPR1 VPS13A VPS13C VPS16 VPS8 WDFY4 WWC1 YIF1B ZC3H11A ZFX ZNF34 ZNF407 ZNF561 ZNF76 ZRANB2 ZSWIM8 ZYX

Column: 41467_2023_37266_MOESM7_ESM.xlsx-supplemental_file_5-Gene
Caption: Supplementary Data File 5
Genes (11): ARID2 BAP1 BCOR BRCA1 CDH1 KMT2A PARP1 PTEN RAD51C TP53 TSC2

Column: 41467_2023_37266_MOESM19_ESM.xlsx-Figure_4a-Gene
Genes (37): ARID1A ATP2C1 AXIN1 B2M CDH1 CDKN2A CHD4 CUL3 EP300 FAT1 FUBP1 HLA-A HLA-B HNRNPA2B1 INPPL1 KANSL1 KDM6A KMT2B KMT2D MRPS15 NDUFB5 NF1 NOTCH1 PARP4 PIK3R1 PLXNB2 PTEN RB1 RNF145 SETD2 SF3B6 SOD2 STK11 SUGT1 TP53 TRAM1 TRIP12

Column: 41467_2023_37266_MOESM19_ESM.xlsx-Figure_4b-Gene; 41467_2023_37266_MOESM19_ESM.xlsx-Sup_Figure_8a-Gene
Genes (40): ARID1A ATP2C1 B2M CDH1 CDKN2A CHD4 COL1A1 CREBBP CUL3 EP300 FAT1 FUBP1 GCN1 HLA-A HLA-B INPPL1 KANSL1 KDM6A KMT2B KMT2C KMT2D MYH9 NCOR1 NDUFB5 NF1 NIPBL NOTCH1 PARP4 PIK3R1 PLXNB2 PTEN RB1 RNF145 SETD2 STK11 TP53 TRAM1 TRIP12 TTC3 USP34

Column: 41467_2023_37266_MOESM19_ESM.xlsx-Sup_Figure_6a-Gene
Genes (38): ADAMTS2 ADGRL4 ARID1A BAP1 CDKN2A CFHR1 COL11A1 COL15A1 COL3A1 COL5A1 COL5A2 COPB1 CWC22 CYP51A1 DOCK9 F13A1 FYB1 GTF3C3 HLTF KMT2C LMAN1 MRC1 MYO5C PATL1 PDGFRB PGM2L1 PLRG1 POLQ PPP3R1 PRELP PREPL PRPF40A PTEN RGPD3 SCLT1 SYNE1 TP53 UBR5

Column: 41467_2023_37266_MOESM19_ESM.xlsx-Sup_Figure_6b-Gene; 41467_2023_37266_MOESM19_ESM.xlsx-Sup_Figure_8b-Gene
Genes (40): ADAMTS2 ARID1A ATRX BAP1 CDKN2A CFHR1 COL11A1 COL15A1 COL3A1 COL5A1 COL5A2 COL6A3 COPB1 CWC22 CYP51A1 DOCK9 FYB1 GSAP GTF3C3 HLTF KIF13B KMT2C LMAN1 MRC1 MYO5C PATL1 PDGFRB PLRG1 POLQ PREPL PRPF40A PSME4 PTEN PTPRC RGPD3 RICTOR SCLT1 SYNE1 TP53 UBR5

Column: 41467_2023_37266_MOESM19_ESM.xlsx-Sup_Figure_7a-Gene
Genes (37): ARID1A ATP2C1 AXIN1 B2M CDH1 CDKN2A CHD4 CREBBP CUL3 EP300 FAT1 FUBP1 HLA-A HLA-B HNRNPA2B1 INPPL1 KANSL1 KDM6A KMT2B KMT2D MRPS15 NDUFB5 NF1 PARP4 PIK3R1 PLXNB2 PTEN RB1 RNF145 SETD2 SF3B6 SOD2 STK11 SUGT1 TP53 TRAM1 TRIP12

Column: 41467_2023_37266_MOESM19_ESM.xlsx-Sup_Figure_7b-Gene
Genes (40): ARID1A ATP2C1 B2M CDH1 CDKN2A CHD4 COL1A1 CREBBP CUL3 EP300 FAT1 FUBP1 GCN1 HLA-A HLA-B INPPL1 ITGB4 KANSL1 KDM6A KMT2B KMT2C KMT2D MYH9 NCOR1 NDUFB5 NF1 NIPBL NUP205 PARP4 PIK3R1 PLXNB2 PTEN RB1 RNF145 SETD2 STK11 TP53 TRAM1 TRIP12 TTC3

Column: 41467_2023_37266_MOESM14_ESM.xlsx-supplemental_file_12-cancer_gene
Caption: Supplementary Data File 12
Genes (564): ABI1 ABL1 ACKR3 ACSL3 ACVR1 AFDN AFF1 AFF3 AFF4 AKAP9 AKT1 AKT2 AKT3 ALDH2 ALK ANK1 APC APOBEC3B ARAF ARHGAP26 ARHGAP5 ARHGEF10 ARHGEF10L ARHGEF12 ARID1A ARID1B ARID2 ARNT ASPSCR1 ASXL1 ATIC ATM ATP1A1 ATP2B3 ATR ATRX AXIN1 AXIN2 B2M BAP1 BARD1 BAX BAZ1A BCL10 BCL11A BCL11B BCL2 BCL2L12 BCL3 BCL6 BCL9 BCL9L BCLAF1 BCOR BCR BIRC3 BIRC6 BLM BMP5 BMPR1A BRCA1 BRD3 BRD4 BRIP1 BTG1 BTK BUB1B CALR CAMTA1 CANT1 CARD11 CARS1 CASP3 CASP8 CASP9 CBFA2T3 CBFB CBLB CBLC CCDC6 CCNB1IP1 CCNC CCND1 CCND2 CCND3 CCNE1 CD74 CD79A CDC73 CDH1 CDH10 CDH11 CDH17 CDK12 CDK4 CDK6 CDKN1A CDKN1B CDKN2A CDX2 CEP43 CEP89 CHCHD7 CHD2 CHD4 CHEK2 CHIC2 CHST11 CIC CIITA CLIP1 CLTC CLTCL1 CNBP CNOT3 CNTNAP2 CNTRL COL1A1 COL3A1 COX6C CREB1 CREB3L1 CREB3L2 CREBBP CRNKL1 CRTC1 CRTC3 CSF1R CSF3R CTCF CTNNA2 CTNNB1 CTNND1 CUL3 CUX1 CYLD CYP2C8 DAXX DCC DCTN1 DDB2 DDIT3 DDX10 DDX3X DDX5 DDX6 DEK DGCR8 DICER1 DNAJB1 DNM2 DNMT3A DROSHA EED EGFR EIF1AX EIF3E EIF4A2 ELF3 ELF4 ELK4 ELN EML4 EP300 EPAS1 EPHA7 EPS15 ERBB2 ERBB3 ERC1 ERCC2 ERCC3 ERCC5 ERG ESR1 ETNK1 ETV1 ETV4 ETV6 EWSR1 EXT1 EXT2 EZH2 EZR FAM131B FANCA FANCC FANCD2 FANCE FANCG FAS FAT1 FBLN2 FBXO11 FBXW7 FCGR2B FEN1 FGFR1 FGFR2 FGFR3 FGFR4 FH FHIT FIP1L1 FKBP9 FLCN FLNA FNBP1 FOXA1 FOXO1 FOXO3 FOXO4 FOXP1 FUBP1 FUS GAS7 GATA1 GATA3 GMPS GNA11 GNAQ GNAS GOLGA5 GOPC GPC3 GPHN H3-3A H3-3B HERPUD1 HEY1 HIF1A HIP1 HLA-A HMGA1 HMGA2 HNF1A HNRNPA2B1 HOXA9 HOXD11 HOXD13 HRAS HSP90AA1 HSP90AB1 ID3 IDH1 IDH2 IGF2BP2 IKBKB IKZF1 IL6ST IRF4 ITGAV JAK1 JAK2 JAK3 KAT6A KAT6B KAT7 KDM5A KDM5C KDM6A KDR KDSR KEAP1 KIAA1549 KIF5B KIT KLF4 KLF6 KLK2 KMT2A KMT2C KMT2D KNL1 KNSTRN KRAS KTN1 LARP4B LASP1 LATS1 LATS2 LCK LCP1 LEF1 LEPROTL1 LIFR LMNA LPP LRIG3 LSM14A LZTR1 MACC1 MALT1 MAML2 MAP2K1 MAP2K2 MAP3K1 MAP3K13 MAPK1 MAX MDM2 MECOM MED12 MEN1 MET MGMT MLF1 MLH1 MLLT1 MLLT10 MLLT3 MLLT6 MN1 MRTFA MSH6 MSI2 MSN MTCP1 MTOR MUC1 MUC16 MUC4 MUTYH MYB MYC MYCL MYD88 MYH11 MYH9 MYO5A N4BP2 NAB2 NACA NBN NCKIPSD NCOA1 NCOA2 NCOA4 NCOR1 NCOR2 NDRG1 NF1 NF2 NFATC2 NFE2L2 NFIB NFKB2 NFKBIE NIN NKX2-1 NONO NOTCH1 NOTCH2 NPM1 NRAS NRG1 NSD1 NSD2 NSD3 NT5C2 NTHL1 NUMA1 NUP214 NUP98 NUTM2B PABPC1 PAFAH1B2 PATZ1 PAX7 PAX8 PBRM1 PBX1 PCM1 PDE4DIP PDGFRA PDGFRB PER1 PHF6 PICALM PIERCE2 PIK3CB PIK3R1 PIM1 PLAG1 PLCG1 PML PMS1 PMS2 POLD1 POLE POLG POLQ POT1 POU5F1 PPARG PPFIBP1 PPP2R1A PPP6C PRCC PRDM1 PRDM16 PRDM2 PRKACA PRKAR1A PRKCB PRPF40B PRRX1 PSIP1 PTCH1 PTEN PTK6 PTPN11 PTPN13 PTPN6 PTPRB PTPRC PTPRK PTPRT PWWP2A QKI RABEP1 RAC1 RAD17 RAD21 RAD51B RAF1 RALGDS RANBP2 RAP1GDS1 RARA RB1 RBM10 RBM15 RECQL4 REL RET RFWD3 RGPD3 RHOA RMI2 RNF213 RNF43 ROS1 RPL10 RPL22 RPL5 RPN1 RSPO2 RUNX1 S100A7 SBDS SDC4 SDHA SDHAF2 SDHB SDHC SDHD SET SETBP1 SETD1B SETD2 SETDB1 SF3B1 SFPQ SFRP4 SGK1 SH2B3 SH3GL1 SHTN1 SIRPA SIX1 SKI SLC34A2 SLC45A3 SMAD2 SMAD3 SMAD4 SMARCA4 SMARCB1 SMARCD1 SMARCE1 SMC1A SMO SND1 SNX29 SOCS1 SPECC1 SPEN SPOP SRC SRSF2 SRSF3 SS18 STAG1 STAG2 STAT3 STAT6 STIL STK11 STRN SUFU SUZ12 SYK TAF15 TBL1XR1 TBX3 TCEA1 TCF12 TCF3 TCF7L2 TEC TET1 TET2 TFE3 TFEB TFG TFPT TFRC TGFBR2 THRAP3 TLX1 TMEM127 TMPRSS2 TNC TNFAIP3 TNFRSF14 TOP1 TP53 TP63 TPM3 TPM4 TPR TRAF7 TRIM27 TRIM33 TRIP11 TRRAP TSC1 TSC2 U2AF1 UBR5 USP8 VAV1 VHL VTI1A WAS WIF1 WNK2 WWTR1 XPA XPC XPO1 YWHAE ZCCHC8 ZEB1 ZFHX3 ZMYM2 ZMYM3 ZNF331 ZNF384 ZNF429 ZNF479 ZNF521 ZNRF3

Column: 41467_2023_37266_MOESM11_ESM.xlsx-supplemental_file_9-gene_names; 41467_2023_37266_MOESM11_ESM.xlsx-supplemental_file_9-gene_ids
Caption: Supplementary Data File 9
Genes (27): ADAR AHRR AKAP6 ALDH1A3 BFSP1 CAPN11 CCDC18 COL22A1 CTPS1 CUL9 DBN1 EPS15L1 FARP1 GFOD1 GK5 LYST MED14 PODXL PRDM4 SEC24D SPG7 TIPRL TMTC3 TOP2A UBE2I UQCC1 ZNF429

Column: 41467_2023_37266_MOESM12_ESM.xlsx-supplemental_file_10-cancer_gene
Caption: Supplementary Data File 10
Genes (400): ABI1 ACSL3 ACVR1 ACVR2A AFDN AFF3 AFF4 AKAP9 AKT1 AKT2 AKT3 ALDH2 APC ARAF ARHGAP26 ARHGAP5 ARHGEF10 ARHGEF10L ARHGEF12 ARID1A ARID1B ARID2 ARNT ASPSCR1 ASXL1 ATF1 ATIC ATM ATP1A1 ATR ATRX AXIN1 B2M BAP1 BARD1 BCL11B BCL3 BCL9 BCL9L BCOR BCORL1 BCR BIRC6 BLM BMPR1A BRAF BRCA1 BRD4 CALR CAMTA1 CARD11 CARS1 CASP8 CBFB CBLB CBLC CCDC6 CCNB1IP1 CCND1 CCNE1 CD74 CD79A CDC73 CDH1 CDH11 CDH17 CDK12 CDK4 CDKN1A CDKN1B CDKN2A CDKN2C CEP89 CHCHD7 CHD2 CHD4 CHEK2 CIC CIITA CLIP1 CLTC CNBP CNOT3 CNTRL COL1A1 COL3A1 COX6C CREB3L1 CREBBP CRTC1 CRTC3 CTCF CTNNB1 CTNND1 CUL3 CUX1 CYLD DCTN1 DDB2 DDX3X DDX5 DDX6 DEK DNAJB1 DNM2 DNMT3A DROSHA EED EGFR EIF1AX EIF3E EIF4A2 ELF3 ELK4 ELL EML4 EP300 EPAS1 EPS15 ERBB2 ERBB3 ERCC2 ERCC3 ERCC5 ETNK1 ETV5 ETV6 EWSR1 EXT1 EXT2 EZR FANCA FANCC FANCD2 FAS FAT1 FAT4 FBXO11 FBXW7 FCGR2B FEN1 FGFR1 FGFR3 FGFR4 FH FHIT FIP1L1 FLCN FLNA FNBP1 FOXA1 FOXO3 FOXP1 FUBP1 FUS GATA2 GATA3 GMPS GNAS GOLGA5 GOPC GPC3 H3-3B HERPUD1 HIF1A HIP1 HLA-A HLF HMGA1 HNF1A HNRNPA2B1 HSP90AA1 ID3 IDH1 IDH2 IGF2BP2 IKBKB IRF4 ITGAV JAK1 JAK2 KAT6A KAT6B KAT7 KDM5A KDM5C KDM6A KDR KDSR KEAP1 KIF5B KLF4 KLF6 KMT2A KMT2C KMT2D KTN1 LARP4B LCK LEF1 LMNA LPP LRIG3 LSM14A LZTR1 MACC1 MALT1 MAP2K2 MAP2K4 MAP3K1 MAP3K13 MAPK1 MAX MDM2 MED12 MEN1 MET MGMT MLF1 MLH1 MLLT1 MLLT10 MLLT3 MLLT6 MRTFA MSH2 MSH6 MSI2 MSN MTCP1 MTOR MUC1 MUC16 MUC4 MUTYH MYB MYH11 MYH9 NAB2 NACA NBN NCKIPSD NCOA1 NCOR1 NCOR2 NDRG1 NF1 NF2 NFE2L2 NFIB NFKB2 NFKBIE NIN NONO NOTCH1 NOTCH2 NPM1 NRAS NRG1 NSD1 NSD2 NSD3 NT5C2 NTHL1 NUMA1 NUP214 NUP98 PABPC1 PATZ1 PAX5 PAX8 PBRM1 PCM1 PDE4DIP PDGFRA PER1 PHF6 PICALM PIK3R1 PIM1 PLCG1 PML PMS2 POLD1 POLE POLG POT1 PPP2R1A PPP6C PRCC PRDM16 PRKACA PRKAR1A PSIP1 PTCH1 PTEN PTK6 PTPN11 PTPN13 PTPN6 PTPRD PTPRK QKI RABEP1 RAC1 RAD17 RAD21 RAF1 RALGDS RANBP2 RARA RB1 RBM10 RECQL4 REL RGS7 RHOA RNF213 RNF43 ROS1 RPL10 RPL22 RPL5 RUNX1 SDC4 SDHA SDHAF2 SDHC SET SETD1B SETD2 SETDB1 SF3B1 SFRP4 SGK1 SH3GL1 SKI SMAD2 SMAD4 SMARCA4 SMARCB1 SMARCD1 SMARCE1 SMC1A SND1 SNX29 SPECC1 SPEN SPOP SRSF2 SSX2 STAG1 STAG2 STAT3 STAT5B STIL STK11 STRN SUZ12 TAF15 TBL1XR1 TBX3 TCEA1 TCF12 TCF3 TCF7L2 TEC TET2 TFE3 TFEB TFPT TGFBR2 TNC TNFAIP3 TOP1 TP53 TP63 TPM3 TPM4 TPR TRAF7 TRIM24 TRIM27 TRIP11 TRRAP TSC1 TSC2 UBR5 VHL VTI1A WIF1 WRN WWTR1 XPC XPO1 YWHAE ZCCHC8 ZNF384 ZNRF3 ZRSR2

Column: 41467_2023_37266_MOESM12_ESM.xlsx-supplemental_file_10-Translocation_Partner
Caption: Supplementary Data File 10
Genes (63): ALK BCL6 BIRC3 BRAF CAMTA1 CBFB CD74 CIITA CLDN7 DNAJB1 ERG ETV1 ETV4 ETV6 EWSR1 FGFR1 FIP1L1 FUS HMGA2 HOXA9 IGH IGK JAZF1 KMT2A MAML2 MAST2 MECOM MYB MYH11 NFIB NPM1 NR4A3 NTRK1 NUP214 NUP98 NUTM1 PAX3 PAX5 PDGFRA PDGFRB PLAG1 PPARG PRKACA RARA RBM15 RET ROS1 RSPO3 RUNX1 SLC45A3 SS18 STAT6 TAL1 TBL1XR1 TCF3 TCF7L2 TFE3 TLX3 TRA TRB USP6 VTI1A WWTR1

Column: 41467_2023_37266_MOESM8_ESM.xlsx-supplemental_file_6-Gene_Symbol
Caption: Supplementary Data File 6
Genes (60): ACTB APC ARID1A ARID1B ARID2 ASXL1 ATM ATRX BAP1 BCOR BRCA1 CBL CDC73 CDH1 CDKN1A CDKN1B CDKN2A CDKN2C CTCF CYLD DDB2 DNMT3A EP300 FANCA KDM6A KEAP1 KLF6 KMT2C KMT2D MAP2K4 MET MSH2 NBN NF1 NF2 PALB2 PIK3R1 PMS2 POLD1 POLE PPP2R1A PTCH1 PTEN RB1 RECQL4 RUNX1 SETD2 SMARCA4 SMARCB1 SMARCC1 SMARCE1 SPOP STK11 TGFBR2 TP53 TP53BP1 TSC1 TSC2 VHL XPC

Column: 41467_2023_37266_MOESM13_ESM.xlsx-supplemental_file_11-cancer_gene
Caption: Supplementary Data File 11
Genes (456): ABI1 ABL1 ACSL3 ACVR1 ACVR2A AFDN AFF1 AFF3 AKAP9 AKT1 AKT2 ALDH2 APOBEC3B ARAF ARHGAP26 ARHGAP5 ARHGEF10L ARHGEF12 ARID1A ARID1B ARID2 ARNT ASPSCR1 ASXL2 ATF1 ATIC ATM ATP1A1 ATR ATRX AXIN1 AXIN2 B2M BAP1 BARD1 BAX BAZ1A BCL2L12 BCL3 BCL7A BCL9L BCLAF1 BCOR BCORL1 BCR BIRC6 BMPR1A BRCA1 BRD4 BRIP1 BTG1 BUB1B CACNA1D CALR CAMTA1 CANT1 CARD11 CARS1 CASP8 CASP9 CBFB CBLB CBLC CCDC6 CCNC CCND1 CCND3 CCNE1 CD74 CD79A CD79B CDC73 CDH1 CDH11 CDH17 CDK12 CDK4 CDKN1B CDKN2A CDX2 CEP43 CHCHD7 CHD2 CHD4 CHEK2 CHIC2 CIC CIITA CLIP1 CLTC CNBP CNOT3 CNTNAP2 CNTRL COL1A1 COL3A1 COX6C CREB1 CREB3L1 CREB3L2 CREBBP CRNKL1 CRTC1 CSF1R CSMD3 CTCF CTNNB1 CTNND1 CUL3 CUX1 CYLD DAXX DCTN1 DDB2 DDIT3 DDR2 DDX3X DDX5 DDX6 DEK DGCR8 DICER1 DNAJB1 DNM2 DNMT3A DROSHA EED EIF1AX EIF3E EIF4A2 ELF3 ELF4 ELL ELN EML4 EP300 EPAS1 EPS15 ERBB2 ERBB3 ERBB4 ERCC2 ERCC3 ERCC5 ESR1 ETNK1 ETV1 ETV4 ETV5 ETV6 EWSR1 EXT2 EZH2 EZR FANCA FANCC FANCD2 FANCE FANCG FAT1 FBXO11 FBXW7 FCGR2B FEN1 FES FGFR1 FGFR2 FGFR3 FGFR4 FH FHIT FIP1L1 FKBP9 FLCN FLI1 FLNA FNBP1 FOXP1 FUBP1 FUS GAS7 GATA3 GMPS GNAS GOPC GPHN H3-3A H3-3B HERPUD1 HEY1 HIF1A HIP1 HLA-A HMGA2 HNF1A HNRNPA2B1 HOOK3 HOXA9 HRAS HSP90AA1 HSP90AB1 ID3 IDH1 IDH2 IGF2BP2 IKBKB IL6ST ITGAV JAK2 KAT6A KAT6B KAT7 KDM5A KDM5C KDM6A KDR KDSR KEAP1 KIF5B KLF6 KLK2 KMT2C KMT2D KNL1 KNSTRN KRAS KTN1 LARP4B LATS2 LCK LCP1 LEF1 LEPROTL1 LIFR LMNA LPP LRIG3 LSM14A LZTR1 MAML2 MAP2K1 MAP2K2 MAP3K1 MAP3K13 MAPK1 MAX MDM2 MECOM MED12 MEN1 MET MLF1 MLH1 MLLT10 MLLT3 MLLT6 MRTFA MSH2 MSH6 MSI2 MSN MTCP1 MTOR MUC1 MUC16 MUC4 MUTYH MYC MYH11 MYH9 MYO5A NACA NBN NCOA1 NCOA2 NCOA4 NCOR1 NCOR2 NDRG1 NF1 NF2 NFE2L2 NFIB NFKB2 NFKBIE NIN NKX2-1 NONO NOTCH1 NOTCH2 NPM1 NSD1 NSD2 NSD3 NT5C2 NTHL1 NUMA1 NUP214 NUP98 PABPC1 PAFAH1B2 PALB2 PATZ1 PAX8 PBRM1 PCM1 PDE4DIP PDGFRA PDGFRB PICALM PIK3CB PIK3R1 PIM1 PLCG1 PML PMS1 PMS2 POLD1 POLE POLG POLQ POU5F1 PPARG PPFIBP1 PPP2R1A PPP6C PRCC PRDM1 PRKACA PRKAR1A PRKCB PRPF40B PSIP1 PTCH1 PTEN PTK6 PTPN13 PTPN6 PTPRB PTPRC PTPRK QKI RABEP1 RAC1 RAD17 RAD21 RAF1 RALGDS RANBP2 RAP1GDS1 RB1 RBM10 RECQL4 RET RFWD3 RHOA RMI2 RNF213 RNF43 ROS1 RPL10 RPL22 RPL5 RPN1 RUNX1 SDHA SDHAF2 SDHB SDHC SDHD SET SETD1B SETD2 SETDB1 SF3B1 SFPQ SFRP4 SGK1 SH3GL1 SHTN1 SKI SLC34A2 SMAD2 SMAD3 SMAD4 SMARCA4 SMARCB1 SMARCD1 SMARCE1 SMC1A SMO SND1 SOCS1 SPECC1 SPEN SPOP SRC SRSF2 SRSF3 SS18 SSX2 STAG1 STAG2 STAT3 STAT5B STAT6 STIL STK11 TAF15 TBL1XR1 TBX3 TCEA1 TCF12 TCF3 TCF7L2 TCL1A TET1 TFG TFPT TFRC THRAP3 TMPRSS2 TNC TNFAIP3 TNFRSF14 TOP1 TP53 TP63 TPM3 TPM4 TPR TRAF7 TRIM27 TRIM33 TRRAP TSC1 TSC2 TSHR UBR5 USP8 VAV1 VHL VTI1A WAS WNK2 WRN WWTR1 XPC XPO1 YWHAE ZCCHC8 ZEB1 ZMYM2 ZNF384 ZNRF3 ZRSR2
